Paper: PMC11948586
Gene lists read by software from the paper's tables and supplementary files (Rummagene). Names were converted to human gene symbols, whatever the organism studied; row order is not kept.

Column: jciinsight-10-186096-s194.pdf-7-Gene
Genes (7): SLC19A1, DNMT3A, VEGFA, FLT1, DNMT3B, KDR, DNMT1
